Paper: PMC5937760
Source: Rummagene, which extracts columns of genes from supplementary tables. Genes are given as human symbols even where the study used another organism, and not in the table's order.

Column: pone.0196793.s001.docx-0-Locus
Caption: to TNFi in RA irrespective of ethnicity or country of origin (Table A in **S1 Text**)  Information on selected previous studies and compatibility with the current study.It includes two tables. Table A: List of SNPs selected for this study with references and the corresponding quality control results in the current study. Table B: Characteristics of the patients included in previous studies compared with the current study.(DOCX)  Click here for additional data file
Genes (9): LRPAP1, GFRA1, LRRC55, MAP3K7, NR2F2, ALPL, CARD8, MAP2K6, NLRP3
